Paper: PMC9917637
Source: Rummagene, which extracts columns of genes from supplementary tables. Genes are given as human symbols even where the study used another organism, and not in the table's order.

Column: ijms-24-02996.nxml--Biomarker_Name-Gene
Caption: **Table 1**  Diagnostic and Screening biomarkersMiR-9EDNRBDCCMED15/PCQAPZNF14, ZNF160, ZNF420FAM135BZNF610HOXA9KCNA3, EMBP1, CCDC181, DPP4, ITGA4, BEND4, CTNND2, ELMO1, SFMBT2, C1QL3, MIR129-2, ATP5EP2, OR6S1, NID2, HOXB4, ZNF439, ZNF93, VSTM2B, ZNF137P and ZNF773PROM1/CD133CTHRC1PLAUMTHFD1LOpioid receptor mu 1(OPRM1)Opioid-related nociceptin receptor 1(OPRL1)XPR1
Genes (21): HOXA9 DNAJC5G RIPOR3 PLAU SST CTLA4 CTHRC1 IDO1 GAL XPR1 CCR6 FAM135B TNFSF11 CALML5 SEC61G MTHFD1L RYR2 LY6D DKK1 SSTR1 COL1A2
